Paper: PMC8169258
Source: Rummagene, which extracts columns of genes from supplementary tables. Genes are given as human symbols even where the study used another organism, and not in the table's order.

Column: JDR2021-5546199.nxml--Groups
Caption: VSIG4, CFB, IGFBP3, LAPTM5, MS4A6A, LUM, VCAN, MS4A4A, and DOCK2, which are exhibited in **Table 2**  Hub genes of diabetic nephropathyLogFCUpCD44ITGB2CCL5CD163C1QAC1QBCYBBTYROBPLYZCD48IL10RACLEC10ACOL1A2CLUC3IRF8CD52TGFBIALOX5CD53VSIG4CFBIGFBP3LAPTM5MS4A6ALUMVCANMS4A4ADOCK2DownIGF1
Genes (30): DOCK2, CFB, ITGB2, IL10RA, COL1A2, IRF8, TGFBI, CD52, LUM, C1QA, VSIG4, CD44, LYZ, MS4A4A, VCAN, TYROBP, ALOX5, CYBB, CLEC10A, CCL5, CD163, C3, IGF1, C1QB, CD48, MS4A6A, CLU, LAPTM5, IGFBP3, CD53
